Source: Rummagene, which extracts columns of genes from supplementary tables. Genes are given as human symbols even where the study used another organism, and not in the table's order.

Genes (9): NEIL3, TDG, NEIL1, SMUG1, MBD4, UNG, OGG1, NEIL2, MPG
Column: fgene-12-691947.nxml--Base_exci_sion_repair_BER
Caption: In **Table 4**  Regulome DB 2.0/GTex in silico analysis of associated variantsGTF2H4PARP1MGMTNEIL3BRIP1FANCCMDC1REV3LXRCC4TP53BP1GTF2H5PARP2FANCD2PMS2

Genes (9): MSH6, PMS2, MSH5, PMS1, MLH3, MLH1, MSH3, MSH2, MSH4
Column: fgene-12-691947.nxml--Mismatch_excision_repair_MMR
Caption: In **Table 4**  Regulome DB 2.0/GTex in silico analysis of associated variantsGTF2H4PARP1MGMTNEIL3BRIP1FANCCMDC1REV3LXRCC4TP53BP1GTF2H5PARP2FANCD2PMS2

Genes (7): MNAT1, GTF2H1, LIG1, CDK7, ERCC1, GTF2H2, CCNH
Column: fgene-12-691947.nxml--Nucleotide_excision_repair_NER
Caption: In **Table 4**  Regulome DB 2.0/GTex in silico analysis of associated variantsGTF2H4PARP1MGMTNEIL3BRIP1FANCCMDC1REV3LXRCC4TP53BP1GTF2H5PARP2FANCD2PMS2

Genes (10): RPA2, XPA, RAD23A, GTF2H4, XPC, GTF2H3, RPA3, DDB1, RPA1, RAD23B
Column: fgene-12-691947.nxml--Nucleotide_excision_repair_NER_1
Caption: In **Table 4**  Regulome DB 2.0/GTex in silico analysis of associated variantsGTF2H4PARP1MGMTNEIL3BRIP1FANCCMDC1REV3LXRCC4TP53BP1GTF2H5PARP2FANCD2PMS2

Genes (10): RAD54L, MUS81, BRCA1, XRCC2, RAD51, RAD52, RAD50, RAD54B, XRCC3, DMC1
Column: fgene-12-691947.nxml--Homo_logous_recomb_ination_HR
Caption: In **Table 4**  Regulome DB 2.0/GTex in silico analysis of associated variantsGTF2H4PARP1MGMTNEIL3BRIP1FANCCMDC1REV3LXRCC4TP53BP1GTF2H5PARP2FANCD2PMS2

Genes (9): POLM, POLG, POLE, POLD1, POLQ, PCNA, POLH, POLB, POLL
Column: fgene-12-691947.nxml--DNA_polyme_rases_catalytic_subunits
Caption: In **Table 4**  Regulome DB 2.0/GTex in silico analysis of associated variantsGTF2H4PARP1MGMTNEIL3BRIP1FANCCMDC1REV3LXRCC4TP53BP1GTF2H5PARP2FANCD2PMS2

Genes (5): RNF8, SHPRH, RNF168, RNF4, RAD18
Column: fgene-12-691947.nxml--Ubiqu_itination_and_mod_ification
Caption: In **Table 4**  Regulome DB 2.0/GTex in silico analysis of associated variantsGTF2H4PARP1MGMTNEIL3BRIP1FANCCMDC1REV3LXRCC4TP53BP1GTF2H5PARP2FANCD2PMS2

Genes (12): CHEK1, CHEK2, ATRIP, CLK2, MDC1, TOPBP1, ATR, TP53, HUS1, RAD9A, RAD1, PER1
Column: fgene-12-691947.nxml--Other_conserved_DNA_damage_response_genes
Caption: In **Table 4**  Regulome DB 2.0/GTex in silico analysis of associated variantsGTF2H4PARP1MGMTNEIL3BRIP1FANCCMDC1REV3LXRCC4TP53BP1GTF2H5PARP2FANCD2PMS2

Genes (14): GTF2H5, REV3L, XRCC4, FANCD2, TP53BP1, BRIP1, PARP1, PARP2, NEIL3, MGMT, PMS2, GTF2H4, FANCC, MDC1
Column: fgene-12-691947.nxml--DNA_repair_Gene; fgene-12-691947.nxml--Gene
Caption: In **Table 4**  Regulome DB 2.0/GTex in silico analysis of associated variantsGTF2H4PARP1MGMTNEIL3BRIP1FANCCMDC1REV3LXRCC4TP53BP1GTF2H5PARP2FANCD2PMS2

Genes (6): CTCF, ZNF664, SMARCA4, STAT5A, ZBTB40, POLR2A
Column: fgene-12-691947.nxml--Unnamed_9
Caption: In **Table 4**  Regulome DB 2.0/GTex in silico analysis of associated variantsGTF2H4PARP1MGMTNEIL3BRIP1FANCCMDC1REV3LXRCC4TP53BP1GTF2H5PARP2FANCD2PMS2

Paper: PMC8242355
